Paper: PMC12793090
Gene lists read by software from the paper's tables and supplementary files (Rummagene). Names were converted to human gene symbols, whatever the organism studied; row order is not kept.

Column: MGG3-14-e70144.nxml-TABLE_1-List_of_genes
Genes (13): APC ATM AXIN2 BAP1 BARD1 BMPR1A MSH3 NF1 POLD1 RAD51C SDHB STK11 VHL

Column: MGG3-14-e70144.nxml-TABLE_1-Unnamed_1
Genes (12): BRCA1 BRCA2 BRIP1 CDH1 CDK4 CDKN2A MSH6 NTHL1 POLE RAD51D SDHC TP53

Column: MGG3-14-e70144.nxml-TABLE_1-Unnamed_2
Genes (12): CHEK2 CTNNA1 EPCAM FANCC FANCM FH MUTYH PALB2 POT1 RECQL SDHD TSC1

Column: MGG3-14-e70144.nxml-TABLE_1-Unnamed_3
Genes (11): FLCN HOXB13 MET MITF MLH1 MSH2 NBN PMS2 PTEN SMAD4 TSC2
